Paper: PMC7138618
Source: Rummagene, which extracts columns of genes from supplementary tables. Genes are given as human symbols even where the study used another organism, and not in the table's order.

Column: ott-13-2843.nxml--Up-lncRNA
Caption: among which there are top 20 most significantly up- and downregulated DELs listed in **Table 2**  Top 20 Most Significantly Upregulated and Downregulated DELsLncRNATMA16GOLPH3LETFARPS6FAM133BMFSD14CPSMA3ZGRF1MRPL42CD44ABCE1TBC1D15CMTR2RPL9KRIT1SEC11CBRD8THEM4NCLPRKCI
Genes (19): PRKCI, NUCLEOLIN, RPL9, CMTR2, ZGRF1, TBC1D15, BRD8, ABCE1, GOLPH3L, TMA16, KRIT1, MRPL42, RPS6, CD44, THEM4, ETFA, FAM133B, PSMA3, SEC11C
